Paper: PMC12081901
Source: Rummagene, which extracts columns of genes from supplementary tables. Genes are given as human symbols even where the study used another organism, and not in the table's order.

Column: 41467_2025_59811_MOESM1_ESM.pdf-23-Unnamed_0
Genes (6): PTGDR2, ICOS, TBX21, EOMES, GATA3, AHR
